Paper: PMC9916230
Gene lists read by software from the paper's tables and supplementary files (Rummagene). Names were converted to human gene symbols, whatever the organism studied; row order is not kept.

Column: cells-12-00100.nxml--Gene
Caption: Tool (http://www.ncbi.nlm.nih.gov/tools/primer-blast/ accessed on 3 January 2020). The specific primers used are listed in **Table 1**  List of primers used for qRT-PCRGAPDHCXCL8CCL5CCL2MxRA8ONNV E2ONNV NSP2COX-2cPLA2αmPGES-115-PGDHMPZRIG-IMDA5IFN-βISG15Egr2MBP1CD55CD59TRAILBcl2
Genes (13): CCL2, CCL5, CD55, CD59, CXCL8, GAPDH, IFIH1, ISG15, MPZ, PTGES, PTGS2, RIGI, TNFSF10
